Paper: PMC11112797
Source: Rummagene, which extracts columns of genes from supplementary tables. Genes are given as human symbols even where the study used another organism, and not in the table's order.

Column: 13059_2024_3272_MOESM2_ESM.xlsx-Additional_File_2-DEGs_between_DCIS_LCIS_and_IDC
Genes (649): TAPBP PPT1 TMEM101 PLAAT4 PCBP1 UBA52 TMBIM6 TMCO1 COX7B S100A11 ATP9A CTPS2 POLR2K ERLIN2 HK2 MT-CO1 VPS25 KRT18 SLIRP CKS1B CRAT SERPING1 RPS6 TAP1 H2AC6 PFN1 CCL21 PSME1 ROMO1 DDX5 ACTB RPL13 CCL14 RPL3 CCND1 HSP90AB1 C1S SELENOP SERINC2 SUB1 EMILIN1 OAZ1 MT2A IGFBP6 PECAM1 EZR S100A6 TSPAN1 CDH1 PTMA VIM HLA-C SH3BGRL NAA38 CTTN NICOL1 PSMB1 IER3 RPL27A RAN ATP5PF ESR1 RPLP2 ANAPC11 POLR2L RPL8 TPI1 POMP RPL26 IFITM1 KLHDC7B DDR1 FXYD3 RARRES2 TOB1 GATA3 RPL9 PRSS8 PCOLCE CRABP2 PSMB8 C1R ADIPOR1 OST4 EEF1D YWHAQ TCEAL3 FASN FLOT1 RPS15A AGR2 GRB2 CD59 LTBP3 NDUFB4 MT-CO2 CLDN7 RPL34 HLA-DPB1 CXCL14 RACK1 EXOC2 CALR ATP5F1A RPL41 VDAC1 RPL15 RPS21 LY6E STAT1 PARD6B TXNDC17 COX7A2 FOS FLNA HLA-DMA DEGS1 C3 HLA-DRA SELENOW H3-3B SCGB1D2 PPDPF COX5B FXYD5 RPL18 RPL28 HTRA1 MT-CYB NDUFB1 RPL30 HMGN2 NQO1 RPL17 HNRNPA2B1 TPM2 NHERF1 ACKR1 RPS15 SNRPC RPS4X ZNF703 GPNMB SAMHD1 NECTIN2 TMEM150C LGALS3BP SPCS1 IFI27 REPS2 COX7C RPL31 EIF5A CXXC5 SDC4 RPL37 TUBA1C RPS28 ISG15 CLDN5 NAPA NME1 MT-CO3 SLC25A5 RPS10 TMSB10 PPIA SREBF1 MESP1 TNXB HACD3 H1-2 PGK1 DCPH1 HSP90AA1 PRDX2 IFITM3 UQCRQ ILF2 CANT1 HSPH1 CCL19 H2AJ HEBP1 NUCKS1 CYBA NDUFC1 CCN2 PIM3 RPS19 SKP1 GUK1 CAVIN1 YWHAE WDR83OS TRPS1 ELF3 SRP14 SFRP4 ERBB2 RPL35A CST1 DCXR GFRA1 FKBP1A SSR4 NDUFA2 CST3 SMS COLEC12 EGFL7 COL1A2 ENY2 SPDEF HLA-DRB5 NR4A1 VCAN EEF1A1 TMEM106C BAMBI HMGB2 APH1A MMP11 SNRPE NUPR1 TMEM165 LRATD2 PTGDS WWP1 FAM110A CD9 UQCRB C19orf33 VAMP8 PSMA6 GRINA H2AC19 APOD COL9A2 RPS12 MGP TNRC18 MYL9 PRDX6 MORF4L2 CRIP2 CIRBP HLA-DPA1 HLA-B RPL14 MIF GSTP1 COL6A1 TSTD1 COX4I1 COL18A1 RPS24 CD24 CTNNB1 SFRP2 LDHA HSBP1 FTL P4HB RNASE1 DCN SOD1 POSTN TYMP ANO1 VMP1 FBLN1 ATP5F1B DSP EEF1G PLD3 ENO1 RPL32 FKBP4 CTSB S100A16 RPL39 NDUFA1 LSP1 RPS27A KRT19 RPL12 BMI1 RPL21 EMP3 FAM234B TSPAN13 SPP1 GNG5 RPL23 XBP1 WBP1 TPD52 RPL13A ANXA6 CRIP1 JCHAIN PSAP AQP1 IGFBP5 ZFP36L1 YPEL3 IL6ST EFNA1 RAB11FIP1 SEC61A1 FCGRT PRLR PRKACB EGR1 IFITM2 FBLN2 C1QA NDUFB7 RHOB BRF2 NDUFS6 MYH9 GPX3 TAGLN2 HSPG2 DNAJC1 RPL22L1 NOTCH3 RPL23A GNAI2 NDUFB10 JTB TXNIP SDC1 RPLP1 ACTA2 MZT2B ADAR ARPC3 ADIRF UQCR11 YWHAZ SPARC CNIH4 RPS14 TXNL4A ATP5MC2 TYROBP NNMT PSMD4 SNRPB THBS1 SUMO2 AQP3 SERPINH1 C1QB SERPINB6 RPS27 SERPINA3 NOP53 CXCL12 UGCG TPT1 MAGED2 IL32 A2M RNASEK EIF4A1 RPL36A TUBB4B RPS9 ACTR2 VPS28 HSPA8 TNFSF10 ERBB3 DUSP1 COL3A1 HINT1 TACSTD2 APOC1 NFATC4 HLA-DQA1 AEBP1 RPS20 HSPA1A ATP5MJ FN1 RPS5 RPL11 RPL29 PTP4A2 MPC2 NDUFB9 CFB MMP2 S100A4 CXCL9 SCGB2A2 GGT5 CTNNA1 S100G ZFP36L2 CLDN3 S100A10 PSMB4 GAPDH RPL5 UQCR10 ATP5ME CPB1 ENSA MIEN1 S100P HNRNPA1 RPL27 IFIT1 TMSB4X IRF9 RNF213 ID3 COX14 HSPE1 LGALS1 IGFBP4 PSMB9 APOE MUC1 BST2 LMNA BHLHE40 COA3 APRT ACTG1 BTF3 PCBP2 SERPINF1 TCEAL1 TIMP2 HNRNPAB SLC39A6 DEGS2 PFDN5 CLDN4 PDIA3 CCT3 DCAF10 ATP6V1G1 TIMP3 PBX1 B2M COL6A3 RAD21 RPS2 RPS3 CERS2 PLEC FOXA1 RPS16 LDLRAD4 PTMS CALML5 CD63 RPL35 IFI6 MCL1 CCN1 HLA-DQB1 DNAJA1 PYCARD AZIN1 FCGR3B SEC61G RPS8 COX6A1 METRN ARF1 S100A13 HSPB1 NME2 ISLR RPL10A SELENBP1 CACYBP RPL36AL ATP5F1E FARP1 EEF1B2 ABHD2 PDCD4 DAZAP2 LYZ SNRPD2 GSN KRT8 ARHGDIA TMEM256 SYNGR2 CYB5R1 VIRMA PLPBP RALY COL1A1 MYL6 IMPDH2 ATP2A3 MT-ND1 NINJ1 NDUFAF8 FAU HLA-DRB1 AGR3 TBC1D9 CPNE7 GLUL COMMD3 HID1 PABPC1 TXN HLA-E TMEM176B TCEAL4 EVL RPS3A CREB3L4 RPS11 CGA RPS17 GALNT6 BCL2 ANXA2 NBL1 CALD1 EEF2 COXFA4 RPS29 CLU CSTA PFKFB3 TTLL12 BGN FSTL1 EDF1 CD74 NPM1 HNRNPK AHNAK SPINT2 EFEMP1 RPS7 RBIS HSPA9 THY1 VWF CHCHD2 ELOB SQSTM1 RPS26 SRARP RPL24 RPL7 RPL37A MGST3 RPL36 PSME2 RPS18 COTL1 RPL19 GABARAP H3-3A MT-ND3 XAF1 CFL1 RPS23 RPL4 PTGES3 LRP1 MFGE8 IGFBP7 NAP1L1 CTSH RPL18A RPS13 DYNLL1 PVALB TGM2 TAGLN PRELID1 RPL6 COX17 CISH ACADSB TFF3 CISD3 MXRA8 ABCC5 ATOX1 JUP RABEP1 DSTN LAGE3 RPL10 ENG SCD EIF1 CD151 NACA TUBA1B CTSD CCDC80 TFF1 TIMP1 MT1E MT-ND2 IGFBP2 SOD2 HLA-A SAT1 ATP5MK H2AZ1 MAZ IFT122 CSRP1 RPLP0 MT-ATP6 RPSA SNCG IL20 FTH1 COL6A2 UBC COX6C HMGN1 GPRC5A MT-ND4 LUM TRMT112 RPL38 STAB1 SMIM22 MRPL51 SPARCL1 RPL7A PRDX1 CYC1 TMA7 PLEKHF2 SH3BGRL3
